Paper: PMC12392268
Gene lists read by software from the paper's tables and supplementary files (Rummagene). Names were converted to human gene symbols, whatever the organism studied; row order is not kept.

Column: supplementary_tables_bbaf439.xlsx-Supplementary_Table_3-Unnamed_14
Genes (197): A1CF ABCG2 ACAN ACTR1B ADAM17 ADAMTS9 ADCY9 ANKS1A ANO1 ANTXR1 ANXA5 ASTN2 ASZ1 ATAD5 ATF1 ATG10 ATOH1 AUH BAIAP2L2 BARX1 BCL2L11 BDNF BLK BMF BMP4 BMP5 BNC2 BNIPL BORCS7 BPTF BRAP BTAF1 C1orf105 CADM2 CAPRIN2 CBX1 CBX7 CCDC170 CCDC88B CCDC91 CCNE1 CDK6 CDKAL1 CENPW CILP2 CNTLN CRTC1 CSK CYBRD1 DCST2 DIP2B DNAJC1 DNAJC27 DNMT3A DOT1L DSTYK EBF1 EDEM2 EFEMP1 EIF3H ELL EMILIN2 ENTPD7 ESR1 FAM13A FILIP1L FKBP5 FMN1 FTO GATAD2A GCKR GDF5 GIPR GNA12 GNAT2 H2BC5 HECTD4 HHIP HNF1B HNF4G HSPA4 HSPG2 IGFBP3 INTS2 IQCH IQCK KANSL1 KIF9 KLF13 KLF14 KLF5 L3MBTL3 LINGO2 LMOD1 LMX1B LRP1 LYPD5 MAP2K5 MAPT MIER3 MKRN2 MLLT10 MLXIPL MTMR11 MYO3B NFIX NKX2-3 NRG1 NRXN3 OR2J2 OTUD7B OVOL1 PATJ PDGFC PEX14 PIDD1 PIK3R1 PKD1 PLA2G6 PLXND1 PNKD PNPLA2 PNPO POC5 POLD3 PPARG PRDM16 PRIM1 PRKG1 PRR5L PSME3 RAB11FIP4 RAD51B RANBP9 RASIP1 REEP3 RFLNA RGS19 ROBO1 RPS21 RREB1 RSBN1L RSPO3 RTRAF SBF2 SCAMP2 SETD9 SH2B3 SIDT2 SIRAL2 SKAP1 SLC14A2 SLC22A3 SLC22A4 SLC22A7 SLC44A2 SLC4A7 SMAD3 SMAD6 SMAD7 SMG6 SPTBN5 SSBP2 STAT5A STIMATE SUCO SYNPO2 TACC2 TCEA2 TCF7L2 TEAD3 TENT5A TERT TET2 TFEB TLR1 TMEM175 TMEM18 TMEM87B TNS3 TOM1L1 TOM1L2 TRAFD1 TRMT11 TRPS1 USP3 VEGFA WARS2 XKR9 ZBTB38 ZBTB40 ZC3H4 ZFPM2 ZGPAT ZKSCAN5 ZMIZ1 ZSWIM3

Column: supplementary_tables_bbaf439.xlsx-Supplementary_Table_3-Unnamed_15
Genes (194): A1CF ABCG2 ACAN ACTR1B ADAM17 ADAMTS9 ADCY9 ANKS1A ANO1 ANTXR1 ANXA5 ASTN2 ASZ1 ATAD5 ATF1 ATG10 ATOH1 AUH BAIAP2L2 BARX1 BCL2L11 BDNF BLK BMF BMP4 BMP5 BNC2 BNIPL BORCS7 BPTF BRAP BTAF1 C1orf105 CADM2 CAPRIN2 CBX1 CBX7 CCDC170 CCDC88B CCDC91 CCNE1 CDK6 CDKAL1 CENPW CILP2 CNTLN CRTC1 CSK CYBRD1 DCST2 DIP2B DNAJC1 DNAJC27 DNMT3A DOT1L DSTYK EBF1 EDEM2 EFEMP1 EIF3H ELL EMILIN2 ENTPD7 ESR1 FAM13A FILIP1L FKBP5 FMN1 FTO GATAD2A GCKR GDF5 GIPR GNA12 GNAT2 H2BC5 HECTD4 HHIP HNF4G HSPA4 HSPG2 IGFBP3 INTS2 IQCH IQCK KANSL1 KIF9 KLF13 KLF5 L3MBTL3 LINC02210-CRHR1 LINGO2 LMOD1 LMX1B LRP1 LYPD5 MAP2K5 MAPT MIER3 MKRN2 MLLT10 MLXIPL MTMR11 MYO3B NFIX NKX2-3 NRG1 NRXN3 OR2J2 OVOL1 PATJ PDGFC PEX14 PIDD1 PIK3R1 PKD1 PLA2G6 PLXND1 PNKD PNPLA2 PNPO POC5 POLD3 PPARG PRDM16 PRIM1 PRKG1 PRR5L PSME3 RAB11FIP4 RAD51B RANBP9 RASIP1 REEP3 RGS19 ROBO1 RPS21 RREB1 RSBN1L RSPO3 RTRAF SBF2 SCAMP2 SETD9 SH2B3 SIDT2 SIRAL2 SKAP1 SLC14A2 SLC22A3 SLC22A4 SLC22A7 SLC44A2 SLC4A7 SMAD3 SMAD6 SMAD7 SMG6 SPTBN5 SSBP2 STAT5A STIMATE SUCO SYNPO2 TACC2 TCEA2 TCF7L2 TEAD3 TENT5A TERT TET2 TFEB TLR1 TMEM175 TMEM18 TMEM87B TNS3 TOM1L1 TOM1L2 TRAFD1 TRMT11 TRPS1 USP3 VEGFA WARS2 XKR9 ZBTB38 ZBTB40 ZC3H4 ZFPM2 ZGPAT ZKSCAN5 ZMIZ1 ZSWIM3

Column: supplementary_tables_bbaf439.xlsx-Supplementary_Table_4-Unnamed_14; supplementary_tables_bbaf439.xlsx-Supplementary_Table_4-Unnamed_15
Genes (27): A1CF ATAD5 ATF1 BMP4 BRAP CBX7 CDK6 CSK DIP2B EIF3H ENTPD7 ESR1 FMN1 KLF5 MAP2K5 PIK3R1 PNPO RAB11FIP4 SIRAL2 SMAD3 SMG6 SYNPO2 TEAD3 TNS3 ZGPAT ZMIZ1 ZSWIM3

Column: supplementary_tables_bbaf439.xlsx-Supplementary_Table_7-Unnamed_4
Genes (391): AAGAB AAMP ABCG2 ACOT8 ADAM17 ADCY3 ADCY9 ADO ALG9 ANGPTL2 ANKRD54 ANKS1A ANTXR1 AP5B1 ARHGAP27 ARL17B ARPC2 AS3MT ASAP2 ASZ1 ATE1 ATG10 ATP13A2 ATP6V0A1 ATPAF2 AUH BAP1 BARX1 BAZ1B BCL2L11 BDNF BECN1 BMP2 BMP5 BORA BPTF BSN BTAF1 BTG4 C17orf58 CADM2 CAPRIN2 CASTOR2 CATSPER1 CBX1 CBX7 CCDC91 CCND1 CCNE1 CD151 CD248 CDHR4 CDK2AP1 CDKAL1 CDKN1A CELA3A CELA3B CEND1 CENPO CENPW CEP120 CFL1 CFTR CILP2 CLIC5 CMSS1 CNTD1 CNTLN COMMD4 COPZ2 COX6A1 CPEB3 CPSF3 CRHR1 CRYAB CSK CTSA CTSW CUL9 CXCR2 CYBRD1 CYP1A2 DEF6 DIS3 DIXDC1 DLAT DNAH1 DNAJC1 DNAJC27 DNM2 DNMT3A DNPH1 DRC3 DRG2 DSTYK EBF1 EDEM2 EFEMP2 EFR3B EHBP1L1 EIF3H EIF3L ELAPOR1 ELL EVI2A EVI2B FAM13A FAM177B FBLN7 FDXACB1 FIBP FILIP1L FKBP5 FOSL1 FTO FUT1 FUT2 GABBR1 GAL3ST3 GATAD2A GATD1 GCAT GID4 GIPR GLYCTK GPBAR1 GTF2I GTF2IRD2 H1-0 H1-5 H2AC14 H2AC16 H2AC18 H2BC13 H2BC15 H2BC21 H4C13 HAPLN4 HCAR1 HCAR2 HINT3 HLA-A HLA-E HLA-F HMBS HMGA1 HNF4G HOXB1 HOXB2 HOXB3 HOXB5 HOXB6 HSPA4 HSPB2 HSPG2 IAH1 IGF2 IGFBP3 ILF3 INS-IGF2 INTS2 IP6K1 IPO8 IPO9 IQCH IQCK ITIH3 ITIH4 IZUMO1 JMJD1C KANSL1 KCNN4 KLF13 KLF5 KNOP1 L3MBTL3 LACTB2 LAMB2 LAYN LGR4 LIME1 LMAN1L LMOD1 LMX1B LRP1 LRRC37A2 LTO1 LYL1 LYPD5 MAFF MALRD1 MAMSTR MAP2K5 MAP3K11 MAPT MARCHF5 MAU2 MED13 MERTK MIA3 MICALL1 MIER3 MKRN2 MKRN2OS MLLT10 MLXIPL MPHOSPH9 MPI MST1 MTRFR MUS81 MUSTN1 MYEOV MYH7B MYL3 MYO9B MZT1 NAGLU NAV1 NCAN NCOA1 NDUFA13 NEURL2 NF1 NFE2L1 NFIX NID2 NISCH NKAPL NNT NOL12 NRBF2 NRG1 NSF NT5DC2 NUAK2 OMG OR12D3 OR2B2 OTUD7B OVOL1 P4HA2 PACS1 PAFAH1B2 PCSK7 PGC PHF7 PIBF1 PIDD1 PIGC PIK3R1 PITPNM2 PLA2G1B PLA2G6 PLEKHH3 PLEKHM1 PNKD PNPLA2 PNPO POLD3 POLR2L POMC POU2AF3 POU5F1B PPARG PPP2R1B PRMT2IP PROCR PSME3 PTPDC1 QPCTL QTRT1 RAD51 RAD51B RAF1 RALGPS1 RANBP9 RASA2 RASD1 RASIP1 REEP3 RFT1 RGS19 RMDN3 RNF10 RNF123 RNH1 RPH3A RPLP2 RPS23 RPS6KA4 RUFY4 RUNX2 SACK1E SAMD3 SART1 SBF2 SCAMP2 SCAND3 SEC16B SEMA3G SETBP1 SETD9 SF3B2 SFMBT1 SH2B3 SHISA4 SHROOM1 SIDT2 SIK2 SIK3 SKAP1 SKIDA1 SKOR1 SLC14A2 SLC22A7 SLC25A22 SLC30A8 SLC44A2 SMAD3 SMAD7 SNRPD2 SNX11 SNX32 SOWAHA SPPL2C SREBF1 SSBP2 SSBP4 STAB1 STAC3 STAT5A STAT5B STAT6 STH STIMATE SUGP1 SV2A TACC2 TAGLN TALDO1 TBX15 TCEA2 TCF7L2 TEAD3 TET2 TFEB TIPARP TM6SF2 TMBIM1 TMCC2 TMEM115 TMEM184B TMEM87B TNNC1 TNS3 TOM1L2 TRAF3 TRAIP TRAM1 TRIM26 TRIM27 TRIM31 TRIM32 TRIOBP TRMT11 TRPC4AP TSSK6 TUBG2 TULP1 ULK3 UQCC1 USP3 UTP23 WARS2 WNT3 WT1 XKR9 YJEFN3 ZBTB38 ZFP57 ZFPM2 ZGPAT ZKSCAN4 ZMIZ1 ZNF318 ZNF608 ZSCAN9 ZSWIM1 ZSWIM3 ZSWIM4

Column: supplementary_tables_bbaf439.xlsx-Supplementary_Table_7-Unnamed_5
Genes (383): AAGAB AAMP ABCG2 ACOT8 ADAM17 ADCY3 ADCY9 ADO ALG9 ANGPTL2 ANKRD54 ANKS1A ANTXR1 AP5B1 ARHGAP27 ARL17B ARPC2 AS3MT ASAP2 ASZ1 ATE1 ATG10 ATP13A2 ATP6V0A1 ATPAF2 AUH BAP1 BARX1 BAZ1B BCL2L11 BDNF BECN1 BMP2 BMP5 BORA BPTF BSN BTAF1 BTG4 C17orf58 CADM2 CAPRIN2 CATSPER1 CBX1 CBX7 CCDC91 CCND1 CCNE1 CD151 CD248 CDHR4 CDK2AP1 CDKAL1 CDKN1A CELA3A CELA3B CEND1 CENPO CENPW CEP120 CFL1 CFTR CILP2 CLIC5 CMSS1 CNTD1 CNTLN COMMD4 COPZ2 COX6A1 CPEB3 CPSF3 CRHR1 CRYAB CSK CTSA CTSW CUL9 CXCR2 CYBRD1 CYP1A2 DEF6 DIS3 DIXDC1 DLAT DNAH1 DNAJC1 DNAJC27 DNM2 DNMT3A DNPH1 DRC3 DRG2 DSTYK EBF1 EDEM2 EFEMP2 EFR3B EHBP1L1 EIF3H EIF3L ELAPOR1 ELL EVI2A EVI2B FAM13A FAM177B FBLN7 FDXACB1 FIBP FILIP1L FKBP5 FOSL1 FTO FUT1 FUT2 GABBR1 GAL3ST3 GATAD2A GATD1 GCAT GID4 GIPR GLYCTK GPBAR1 GTF2IRD2 H1-0 H1-5 H2BC13 H2BC15 H2BC21 HAPLN4 HCAR1 HCAR2 HINT3 HLA-A HLA-E HLA-F HMBS HMGA1 HNF4G HOXB1 HOXB2 HOXB3 HOXB5 HOXB6 HSPA4 HSPB2 HSPG2 IAH1 IGF2 IGFBP3 ILF3 INS-IGF2 INTS2 IP6K1 IPO8 IPO9 IQCH IQCK ITIH3 ITIH4 IZUMO1 JMJD1C KANSL1 KCNN4 KLF13 KLF5 KNOP1 L3MBTL3 LACTB2 LAMB2 LAYN LGR4 LIME1 LMAN1L LMOD1 LMX1B LRP1 LRRC37A2 LTO1 LYL1 LYPD5 MAFF MALRD1 MAMSTR MAP2K5 MAP3K11 MAPT MARCHF5 MAU2 MED13 MERTK MIA3 MICALL1 MIER3 MKRN2 MKRN2OS MLLT10 MLXIPL MPHOSPH9 MPI MST1 MTRFR MUS81 MUSTN1 MYEOV MYH7B MYL3 MYO9B MZT1 NAGLU NAV1 NCAN NCOA1 NDUFA13 NEURL2 NF1 NFE2L1 NFIX NID2 NISCH NKAPL NNT NRBF2 NRG1 NSF NT5DC2 NUAK2 OMG OR12D3 OR2B2 OVOL1 P4HA2 PACS1 PAFAH1B2 PCSK7 PGC PHF7 PIBF1 PIDD1 PIGC PIK3R1 PITPNM2 PLA2G1B PLA2G6 PLEKHH3 PLEKHM1 PNKD PNPLA2 PNPO POLD3 POLR2L POMC POU2AF3 POU5F1B PPARG PPP2R1B PRMT2IP PROCR PSME3 PTPDC1 QPCTL QTRT1 RAD51 RAD51B RAF1 RALGPS1 RANBP9 RASA2 RASD1 RASIP1 REEP3 RFT1 RGS19 RMDN3 RNF10 RNF123 RNH1 RPH3A RPLP2 RPS23 RPS6KA4 RUFY4 RUNX2 SACK1E SAMD3 SART1 SBF2 SCAMP2 SCAND3 SEC16B SEMA3G SETBP1 SETD9 SF3B2 SFMBT1 SH2B3 SHISA4 SHROOM1 SIDT2 SIK2 SIK3 SKAP1 SKIDA1 SKOR1 SLC14A2 SLC22A7 SLC25A22 SLC30A8 SLC44A2 SMAD3 SMAD7 SNRPD2 SNX11 SNX32 SOWAHA SPPL2C SREBF1 SSBP2 SSBP4 STAB1 STAC3 STAT5A STAT5B STAT6 STH STIMATE SUGP1 SV2A TACC2 TAGLN TALDO1 TBX15 TCEA2 TCF7L2 TEAD3 TET2 TFEB TIPARP TM6SF2 TMBIM1 TMCC2 TMEM115 TMEM184B TMEM87B TNNC1 TNS3 TOM1L2 TRAF3 TRAIP TRAM1 TRIM26 TRIM27 TRIM31 TRIM32 TRIOBP TRMT11 TRPC4AP TSSK6 TUBG2 TULP1 ULK3 UQCC1 USP3 UTP23 WARS2 WNT3 WT1 XKR9 YJEFN3 ZBTB38 ZFP57 ZFPM2 ZGPAT ZKSCAN4 ZMIZ1 ZNF318 ZNF608 ZSCAN9 ZSWIM1 ZSWIM3 ZSWIM4

Column: supplementary_tables_bbaf439.xlsx-Supplementary_Table_10-Unnamed_2
Genes (110): AAMP ABCB9 ACTR1B AGPAT1 ARFRP1 ARPC2 ASIC1 ATF1 ATP6V1G2 BAP1 BMP2 C4A C4B CCHCR1 CDK2AP1 CFB CLIC1 CNOT9 CXCR2 CYP21A2 DDAH2 DDR1 DDX39B DIP2B DNAH1 EDEM2 FKBPL FLOT1 FUT2 GNA12 GPBAR1 GPD1 GTF2A2 HAUS8 HFE HLA-DMA HLA-DQA1 HLA-DQA2 HLA-DRA HLA-DRB1 HLA-DRB5 HLA-F HSPA1L IGFBP3 ILF3 IQCH ITIH4 KMT5A LAYN LMOD1 LST1 LY6G6C MAMSTR MAP2K5 MPHOSPH9 MPIG6B MSH5 MTRFR MUCL3 MUSTN1 MYH7B MYO9A MYO9B NFKBIL1 NISCH NOTCH4 NR2E3 NT5DC2 NTN5 PARP6 PKM PNKD POC1A PPM1M PPP1R18 PSORS1C1 PTPN11 RASIP1 RBBP5 RNF39 RNF5 RRP9 SACK1E SENP8 SFMBT1 SFTA2 SHISA4 SKOR1 SLC25A26 SMAD3 SNUPN STAB1 STAT6 STIMATE TCF19 TEAD3 TLR9 TMBIM1 TMED1 TMEM87B TNNC1 TULP1 TWF2 TXNDC15 USP37 WDR82 ZBTB12 ZFP57 ZFP90 ZMIZ1

Column: supplementary_tables_bbaf439.xlsx-Supplementary_Table_12-Unnamed_2
Genes (134): ADAM15 ADCY3 ADCY9 ADSL AKR1A1 ALS2CL ARHGAP27 ARL17A B4GALNT4 BAIAP2L2 C22orf23 CCDC117 CCDC17 CCDC91 CDHR4 CEND1 CENPO CHEK2 CHID1 CLK3 CNIH2 CPLX3 CRACR2B CRHR1 CRLF3 CRYAB CSK CSNK1E CTSW CYBRD1 CYP1A1 DNAJC27 EFEMP2 EFNA1 EFNA3 EFR3B EIF1AD ELL FDXACB1 FFAR4 FIBP FMNL1 FTO GAL3ST3 GATD1 GTF2I GTF2IRD2 GTF2IRD2B H1-5 HAPLN4 HRAS HSCB HSPA4 IPO8 IRX3 JAZF1 KANSL1 KAT5 KCNN4 KRTCAP2 L3MBTL3 LMAN1L LMNTD2 LRRC37A LRRC37A2 LTO1 MAFF MAP3K1 MAPT MAST2 MIER3 MLX MPI MPV17L2 MUC1 MUS81 MYEOV NSF NSG2 OGFOD1 OPRL1 P4HA2 PAFAH1B2 PCSK7 PDLIM4 PIDD1 PIK3R3 PLA2G6 PLEKHM1 PNPLA2 POLR2F POMC PPA2 PPP2R1B PRSS16 PTHLH PTRHD1 RASA2 RASSF7 RCC1L RETREG3 RGS19 RIT1 RPLP2 RPP25 SETD9 SIDT2 SLC22A5 SLC50A1 SMG5 SNX32 SPDYE12 SPPL2C SSR2 SYVN1 TAGLN TCF7L2 TET2 THBS3 TM6SF2 TMEM151A TMEM184B TMEM69 TNRC6B TRIM32 TRIM46 TRIOBP TSSK6 TTC28 UBQLN4 ULK3 WNT3 ZBTB38 ZSCAN9

Column: supplementary_tables_bbaf439.xlsx-Supplementary_Table_13-Unnamed_2; supplementary_tables_bbaf439.xlsx-Supplementary_Table_18-Unnamed_1
Genes (14): APOM BHLHE41 BPTF C4A CLIC1 EIF3C EVI2A HEY2 HLA-DMA KPNA2 NF1 NFATC2IP NPIPB6 RNF5

Column: supplementary_tables_bbaf439.xlsx-Supplementary_Table_14-Unnamed_2; supplementary_tables_bbaf439.xlsx-Supplementary_Table_17-Unnamed_1
Genes (22): ARHGAP27 ARL17A CRHR1 EIF3C EVI2A FMNL1 GOSR2 HOXB2 HOXB3 HOXB9 KANSL1 LRRC37A LRRC37A2 MAPT NFE2L1 NSF OMG PLEKHM1 SKAP1 SP6 SPPL2C WNT3

Column: supplementary_tables_bbaf439.xlsx-Supplementary_Table_15-Unnamed_1
Genes (109): AAMP ABCB9 ACTR1B AGPAT1 ARFRP1 ARPC2 ASIC1 ATF1 ATP6V1G2 BAP1 BMP2 C4A C4B CCHCR1 CDK2AP1 CFB CLIC1 CNOT9 CXCR2 CYP21A2 DDAH2 DDR1 DDX39B DIP2B DNAH1 EDEM2 FKBPL FLOT1 FUT2 GNA12 GPBAR1 GPD1 GTF2A2 HAUS8 HFE HLA-DMA HLA-DQA1 HLA-DQA2 HLA-DRA HLA-DRB1 HLA-DRB5 HLA-F HSPA1L IGFBP3 ILF3 IQCH ITIH4 KMT5A LAYN LMOD1 LST1 LY6G6C MAMSTR MAP2K5 MPHOSPH9 MPIG6B MSH5 MTRFR MUCL3 MUSTN1 MYH7B MYO9A MYO9B NISCH NOTCH4 NR2E3 NT5DC2 NTN5 PARP6 PKM PNKD POC1A PPM1M PPP1R18 PSORS1C1 PTPN11 RASIP1 RBBP5 RNF39 RNF5 RRP9 SACK1E SENP8 SFMBT1 SFTA2 SHISA4 SKOR1 SLC25A26 SMAD3 SNUPN STAB1 STAT6 STIMATE TCF19 TEAD3 TLR9 TMBIM1 TMED1 TMEM87B TNNC1 TULP1 TWF2 TXNDC15 USP37 WDR82 ZBTB12 ZFP57 ZFP90 ZMIZ1

Column: supplementary_tables_bbaf439.xlsx-Supplementary_Table_16-Unnamed_1
Genes (135): ADAM15 ADCY3 ADCY9 ADSL AKR1A1 ALS2CL ARHGAP27 ARL17A B4GALNT4 BAIAP2L2 C22orf23 CCDC117 CCDC17 CCDC91 CDHR4 CEND1 CENPO CHEK2 CHID1 CLK3 CNIH2 CPLX3 CRACR2B CRHR1 CRLF3 CRYAB CSK CSNK1E CTSW CYBRD1 CYP1A1 DNAJC27 EFEMP2 EFNA1 EFNA3 EFR3B EIF1AD ELL FDXACB1 FFAR4 FIBP FMNL1 FTO GAL3ST3 GATD1 GCAT GTF2I GTF2IRD2 GTF2IRD2B H1-5 HAPLN4 HRAS HSCB HSPA4 IPO8 IRX3 JAZF1 KANSL1 KAT5 KCNN4 KRTCAP2 L3MBTL3 LMAN1L LMNTD2 LRRC37A LRRC37A2 LTO1 MAFF MAP3K1 MAPT MAST2 MIER3 MLX MPI MPV17L2 MUC1 MUS81 MYEOV NSF NSG2 OGFOD1 OPRL1 P4HA2 PAFAH1B2 PCSK7 PDLIM4 PIDD1 PIK3R3 PLA2G6 PLEKHM1 PNPLA2 POLR2F POMC PPA2 PPP2R1B PRSS16 PTHLH PTRHD1 RASA2 RASSF7 RCC1L RETREG3 RGS19 RIT1 RPLP2 RPP25 SETD9 SIDT2 SLC22A5 SLC50A1 SMG5 SNX32 SPDYE12 SPPL2C SSR2 SYVN1 TAGLN TCF7L2 TET2 THBS3 TM6SF2 TMEM151A TMEM184B TMEM69 TNRC6B TRIM32 TRIM46 TRIOBP TSSK6 TTC28 UBQLN4 ULK3 WNT3 ZBTB38 ZSCAN9
